Source: Rummagene, which extracts columns of genes from supplementary tables. Genes are given as human symbols even where the study used another organism, and not in the table's order.

Genes (8): SYCP3 SRY FOXL2 SOX9 POU5F1 AMH WT1 ACTA2
Column: 41467_2024_47658_MOESM5_ESM.xlsx-Supplementary_Data_22-Antigen

Paper: PMC11076593
